Paper: PMC3770519
Source: Rummagene, which extracts columns of genes from supplementary tables. Genes are given as human symbols even where the study used another organism, and not in the table's order.

Column: dddt-7-861.pdf-6-Formulation; dddt-7-861.pdf-7-Formulation; dddt-7-861.nxml--Formulation
Caption: true density, tapped density and CI of sCT-CS-NPs spray dried powders are listed in **Table 2**  Densities and aerodynamic diameter of dry powders prepared using different mannitol concentrations and inlet air temperatures (mean ± SD, n = 3)F1F2F3F4F5F6F7F8F9
Genes (7): F9 ATP5PF F8 F3 F5 F7 F2
